Gene lists read by software from the paper's tables and supplementary files (Rummagene). Names were converted to human gene symbols, whatever the organism studied; row order is not kept.

Genes (20): ACVR1 LGR4 CSF2RB PTGDR SSTR1 TLR2 NPY2R FZD1 IFNGR1 FZD6 TGFBR2 F2RL2 IL1R1 F2RL1 S1PR1 NPR1 IL18R1 ACKR3 ROR1 FPR3
Column: 41467_2024_44726_MOESM4_ESM.xlsx-Fig_S2-Unnamed_2

Paper: PMC10792006
